Paper: PMC3349577
Source: Rummagene, which extracts columns of genes from supplementary tables. Genes are given as human symbols even where the study used another organism, and not in the table's order.

Column: 1471-2229-12-16.nxml--Group
Caption: by Haseneyer et al. [38]. The six groups are defined as: Group 1 (G1): 2**4**  Summary of molecular diversity and polymorphism information for the whole panel and all the subgroupsWhole panel2-rowed group6-rowed groupG1G2G3G4G5G6
Genes (5): BAG6, C6orf47, CLIC1, GPANK1, PRB3
